Gene lists read by software from the paper's tables and supplementary files (Rummagene). Names were converted to human gene symbols, whatever the organism studied; row order is not kept.

Genes (51): CCL3, CP, C1QA, C1QB, ANXA1, CCL5, LAMA3, TGM2, PSAP, MMP13, CXCL2, PLAT, CCL3L3, SFTPA2, SERPING1, CD55, CTHRC1, TNFSF10, TIMP2, LAMC2, EFNA5, GPI, SFTPA1, PTGS2, COL8A1, IL6, TNFSF15, SAA1, CCL20, CXCL14, CXCL3, SPINK1, CXCL9, ICAM1, PLAU, VIM, APOE, CFH, SCGB3A2, B2M, EREG, NMU, HSP90AA1, CXCL10, SEMA4G, CCL4, PLTP, CXCL1, CALR, ADM, CXCL13
Column: jciinsight-10-182228-s176.xlsx-Fig_7B-ligands

Genes (109): CSPG4, CD44, VLDLR, ERBB4, CXCR6, ITGA2B, FZD3, LRP2, NMUR2, CXCR2, HFE, RAMP2, ITGA6, SCARB1, SDC1, CELSR1, TNFRSF25, ITGB2, EGFR, IL6R, CR1, ITGA1, FPR2, CXCR1, FPR1, ITGAL, CD1B, TNFRSF10C, TSHR, CD1A, SDC2, EPHA4, CD93, CCR8, TNFRSF10D, EPHA2, FZD6, LILRB1, CCR1, ACKR4, ITGA3, EPHB1, GPR85, SLC40A1, SELE, EPHA8, GPR37L1, TNFRSF11B, PLAUR, EPHB6, ACKR2, IL6ST, EPHB2, SCTR, CCR10, EPHA5, ITGB3, SORL1, TLR2, SDC4, CXCR5, ACKR3, IGF2R, CALCR, IL2RA, TNFRSF6B, FGFR3, CXCR4, CALCRL, SELP, FZD5, LRP8, EPHA3, SCARF1, SELL, FPR3, GPR37, NRSN1, PLXNB2, ITGB4, ITGAV, CXCR3, CCR5, CAV1, DYSF, NMUR1, XCR1, CCR6, ITGAX, ITGB1, ABCA1, ITGA2, CD4, MARCO, IL2RG, LRP1, AMFR, LRP5, EPHA6, CFTR, RAMP1, TNFRSF10B, TNFRSF10A, ITGAM, CCR4, ST14, PTGDR2, LDLR, MRGPRX2
Column: jciinsight-10-182228-s176.xlsx-Fig_7B-receptors

Genes (602): FCGR2A, TUBA1B, PLA2G7, SQSTM1, IL1RN, S100A4, FABP3, RAB7A, DDIT4, JTB, FAM13A, MPP1, PPIG, SLC36A1, HS3ST2, RPL34, RPL31, IL6, ZC3H12A, IFI27, TRAM1, ANXA11, KCNJ5, KCNMA1, UFC1, RPL23, CTSC, IFITM1, BTG1, IER3, IL32, TAPBP, CXCL9, LAMP2, ARID3A, SIGLEC1, HSD17B4, HCLS1, GCA, CXCL2, HMOX1, STAT1, TIPIN, EEF1G, SOD2, TGFBI, STING1, BCL2A1, RPL39, HSPA8, CXCL10, FOS, RALA, MRC1, C1QB, GOLM2, CD163, EML4, MCEMP1, CNBP, TRIM33, GALC, MPC2, STAC, NEK4, CCR1, APOL1, STX11, NAMPT, PMP22, NXF1, CHCHD6, HSPB1, CLIC1, SLC44A1, ABHD12, CYP1B1, PER1, AQP3, COMMD1, CXCL1, RBM47, BIRC3, CCL20, CD84, ANXA1, UBC, GABARAP, OSM, ARL5B, IL17RB, PDK4, SCARB1, ETS2, TUBB, ALDH1A1, INPP5A, PIM3, MIS18BP1, RGS1, VIM, FCGBP, IGF2R, RPS18, SPI1, H6PD, GOLM1, RPL13, UBALD2, CTSS, CMKLR1, PLAC8, HSH2D, PCBP1, YIPF6, FAM53C, UQCR11, MAP3K8, RBMS1, UBL5, PRDX1, MPZL2, MGLL, ANXA5, KLF10, RASSF4, ELOB, INHBA, KCTD12, NFKBIZ, BTG2, PPT1, IFITM2, CTSL, TOMM6, NDUFS5, HSP90B1, S100A6, RPS10, LRRFIP1, CD93, PLPP3, BCL6, TDRD3, YWHAH, LTBR, SDS, GADD45B, AGPAT3, TSC22D3, SRSF2, RPL32, PLD3, STAC2, TREM1, ATOX1, RAB31, STXBP2, SMIM26, PLAAT4, CERT1, MIDN, PNP, TNFAIP3, GM2A, PLTP, RSAD2, PEPD, CPM, PLXND1, ACP5, SCGB3A1, LPL, KLF6, FCGR3A, MLEC, TAOK3, RPS4Y1, HK3, TDP2, RPS26, OGFRL1, JUN, ACTB, WASF2, NR1H3, CH25H, PRKCB, NOLC1, NCOA4, OLR1, TPCN1, RPL18A, PYCARD, IL3RA, TLR2, CMC2, HBEGF, SELENOP, DOK2, PFKFB3, ITGB1, EIF1, RPL30, STX5, INSIG1, LASP1, RPS16, TAP1, MAFF, PRR13, EGR3, ARPC2, RPL41, PLIN2, VASH1, SLC16A7, CLDN1, GBP5, RACK1, B3GNT7, TAGAP, CNKSR3, CD36, CCL18, ATP6V0E1, RPL17, CIRSR, TNFSF13, HCK, TTYH3, TAGLN2, ZNF706, EGR2, CNPY3, F13A1, DDX3Y, CALHM6, SCD, COXFA4L3, CEBPD, RPS20, CD83, AREG, NR4A3, HSPA6, CKLF, LIPA, VAMP5, IL10RA, HSPA5, NLRP3, SLC35E3, SOCS3, IL6R, RAC2, SULT1A1, RPS21, BHMT2, SLC2A3, CLEC4A, BABAM1, EVI2B, TMA7, GABBR1, OAZ1, CDC50A, SEMA4F, ZBTB1, SERPING1, PTRH1, GBP4, STK24, RPLP2, LILRB4, ITGA6, CSF1R, ARL4A, CFL1, ADM, RPN1, RBM3, RRAGD, DBI, LYZ, RPL19, FCHO2, TNS3, ISG15, TCF7L2, MYADM, SMS, RGCC, BLVRB, RPS9, HPGDS, PIM1, GNAI2, FTL, CD68, ARF4, HSPA1A, VCP, SFTPC, APOC2, CCL3, HSPA1B, BASP1, MX1, GBP1, CTSD, CD37, SARAF, CST3, RCAN1, RPS12, RPS14, JUNB, NBPF10, GNS, APOE, RPS3, UQCRQ, LAP3, P2RX4, GNPDA1, POLD4, NABP1, LPCAT2, NUCLEOLIN, C1QC, AGFG1, S100A8, SUMO4, SLAMF6, RNASE1, RPS6, SLAMF7, IFRD1, QSOX1, SLC29A1, CD300LF, NUPR1, RPL35A, OR4D9, PTGS1, C5AR1, LTB, ATF5, NFKB1, VASP, MBP, C1orf162, FNIP2, FAM47E, HNRNPA2B1, RGS2, ITGAM, OSCAR, GSTP1, HMGN2, SCPEP1, CCL2, PPTC7, LAT2, KMT5C, GBP2, IL4I1, TYMP, GNG5, MFSD1, CCL4, ARHGDIB, CHI3L2, RPL11, ARL4C, CCDC88A, JUND, THBS1, CHCHD10, QKI, CLEC2D, FKBP4, CD300A, PDXDC1, MMP14, SLC25A6, GMFG, DUOX2, TKT, HAP1, ST3GAL1, CDADC1, TMED10, SLA, GCHFR, HIC1, RPS15, DUSP4, ANXA2, SAMSN1, MARCKS, CRELD2, MPC1, GPR183, RPS2, PECAM1, MYL6, CNDP2, CCR7, RBM6, PLEK, GRB2, RETN, ATP1B1, RHOG, RPL6, NOTCH2, CRIP1, AHNAK, CAPG, NPL, MX2, RILPL2, ALOX5AP, CYTH1, PDIA4, PNPLA2, DHRS9, ALOX5, ADAM10, RARRES1, ADAMDEC1, CALM1, PRCP, HNRNPH1, TPM4, CEP170, CLEC5A, GLUL, DAZAP2, CHIT1, TSPO, IER5, UCP2, NAPSA, SPATS2, COMT, OTUD1, TXNIP, LGMN, HNRNPM, MAFB, MS4A4A, TTC19, GPNMB, ATP6V0D1, SAT1, TIMP1, DIAPH1, EIF1AX, CXCL3, MEF2C, MAN1A1, PPDPF, MIEN1, PRDM1, VSIG4, IL18BP, SPCS3, ATP6V0D2, MARCO, TUBA1A, EMP1, ICAM1, IGFBP2, DCSTAMP, TXN, PSME2, ZMIZ1, MAFG, WARS1, LST1, RASGRP3, CTSB, CEMIP2, SRGN, PAPSS2, B2M, LY86, ALCAM, TNFAIP2, C1QA, RHOB, RIPOR3, DENND5A, RPS4X, GRIN1, TRAPPC1, FBP1, CALR, TUBA1C, ANKS1B, TMEM70, PFDN1, IRF1, CCND3, NR3C1, CCDC57, CRIM1, PDXK, EGR1, ANXA7, VCAN, ADA2, ADCY7, ACP2, ABCA1, SPP1, TOB1, LMNTD1, CD55, SELPLG, TNFRSF14, CELA2A, CCL3L3, WFIKKN2, RRP12, NOVA2, IER2, SYAP1, JAML, CSTA, FILIP1L, COL1A1, H2AZ2, FUCA1, PSAP, BAG3, TMEM176B, FN1, RPL37, ZNF23, ACOT1, SUOX, TFRC, CTSH, ANPEP, LGALS3, KCNMB1, CTSZ, TIMP2, ABR, APOC1, COX17, ASAH1, LCP2, CXCL8, RPL23A, CADM1, TMEM37, PDIA6, IFITM3, BHLHE41, SDC3, CD52, B3GNT2, IDI1, FCN1, IFI44L, GNB4, PLXNC1, CAP1, SLC5A3, MNDA, NDUFB1, FPR3, SGK1, ID2, YWHAB, MMP9, CD63, DNASE2, AVPI1, ADAM9, C3AR1, TCN2, NPC2, RPS13, VSIR, RAP2B, MAT2A, FCGR2B, LGALS1, CISH, IQGAP2, CALM3, CORO1C, UBD, DNM1L, GPR34, ZFP36L1
Column: jciinsight-10-182228-s176.xlsx-Fig_7E_F-Unnamed_0

Genes (2490): IL17RA, UBXN2A, AGO3, TBC1D1, PRR13, COPS8, SPARCL1, KDM3A, CLASP2, MAPRE2, CCDC47, GADD45B, SGCD, PLEKHH2, ANXA1, KAT7, CXCL1, NAPA, PKIG, CREB1, IGF2R, PLEKHA1, H2AZ2, VPS29, ASCC3, LAMTOR3, GALNT10, RPLP0, SREK1IP1, TNPO2, LAPTM5, HSPH1, SCPEP1, KPNA3, CTSD, PUM1, MRPS18B, CAT, HSPA1B, PCSK7, SLC1A5, LONRF1, FTL, WDR45, SMARCE1, ENSA, ARF4, F10, RAD50, PNISR, KLF7, RRAD, TRMT5, NES, NTRK3, MCU, GAS6, LZTS2, TRAPPC8, RASL11B, ETFB, TMEM256, HMGN1, DDX19B, PCNX2, C1orf122, TMBIM4, ADAM33, RPL38, GLMP, ESYT2, SLC15A3, LZTR1, TMSB10, ZNF765, RPA2, MOSMO, HR, COL8A1, SMARCC1, SKI, TRAPPC1, TAF4, ZNF333, PCGF2, RPS3A, PTPRB, ZNF426, HCFC1, USP15, STON1, DDX6, TRIM8, LPIN2, STMP1, TUG1, TMEM123, DDX42, ZNF585B, PTPRA, ARGLU1, ETFA, TFE3, ELOC, MRPL57, TRMT2B, LIX1L, IGFBP5, TGFBR3, CSGALNACT2, DEPP1, DSTYK, POLR1G, ID3, SERINC5, RBM39, CHMP4B, RHEX, RABL6, ZNF639, CLIP1, CDC50A, EIF4A2, KDELR3, PBX2, HOPX, HEBP1, AKAP13, SELENOS, TNFAIP2, SNRPE, MED30, COPZ2, MED8, RARRES1, GOLGB1, BSCL2, UTS2B, PPIL4, ATP6AP1, SLC31A1, DIPK2A, SARAF, ZMAT3, EGFL8, SEC63, PDLIM1, SYAP1, ATP5F1C, GGCT, FOXK1, ETV1, LEPR, GLRX5, AKR1C2, BOLA2, LRPPRC, EVL, SULT1A1, PIK3C2A, EBF1, ERGIC1, TM2D3, SNAPC1, RTL8C, RPS27L, USP11, NUBP2, TMEM14B, RPL4, USP9X, SSR3, TSPAN6, MRPS9, ACSS2, BIRC6, FGFR1, RCN1, ARL17B, TMEM67, SFRP4, XPR1, GLIPR1, DDT, RORA, DDX3X, MEIS1, EIF3I, NDUFA13, MAFB, VLDLR, LRP3, TMEM128, PLEC, ESYT1, SNX18, TNFRSF12A, EMC1, ANGPTL2, XPO1, SEC61A1, SLIT2, MKKS, IL13RA1, CCN5, UBE2L3, MEOX2, NUDT9, PIEZO2, IGF2BP1, ASPN, ID1, MAN2C1, MUSTN1, DDR2, SFPQ, EIF5, PDCD4, MAFF, VMP1, SOD2, PPHLN1, CCDC50, ASIC3, PON2, TMEM70, CAV2, DACT3, RRAGA, DDAH2, HEG1, ATP5MC1, KITLG, NFKBIA, RBM5, LTBP2, VAMP3, EMC3, MDM4, SND1, SSBP1, TSPAN4, SNAI1, CERS2, NBPF14, PHIP, GOLGA7, SRSF7, TXNDC15, ZCCHC8, ABCB9, TNFSF13B, DPM3, ZNF644, CPXM2, UQCRFS1, CSNK2B, PPP1R12C, TNFAIP6, PPP1R14A, SERPINI1, PDZD2, SMC1A, TGM2, RPL34, CCN1, NEO1, THOC2, SPPL2A, APOL1, TADA3, ABI2, EEF1D, DDX17, SLC15A4, VCP, SP1, SUCLG2, DENND2A, RHOG, CDC37, GNS, PRRC2C, HACD3, RPS28, ERBIN, ATP6V1A, IFI30, NCOR2, SLCO2B1, EGR3, KANK2, H1-10, GNA11, NACA2, PPDPF, ZNF430, MRPL10, KCNS3, UTP14C, RPS10, LOX, FAM133B, ARFGAP3, ENPP2, TOB1, BZW1, KANSL1, RPL13, CHD4, HECTD1, BNIP3L, GUK1, CDH13, MOXD1, GRHPR, HECTD4, PMEPA1, SDE2, CYBC1, CARS2, ATP9B, NEXN, UQCR11, EGR1, ATP1B2, BTG3, FSTL3, KIAA1328, NLGN2, TAF1, PNPT1, TSC22D3, SF3B1, TAFA5, LNPEP, ZSWIM6, TTC3, MRTFB, CFI, JPT1, TMEM248, SRSF11, NMD3, LAMP5, TIPIN, CLEC2D, GPNMB, ASAP1, CNNM2, PHYKPL, FANCL, FKBP5, DENND4A, CCDC80, ADCY6, STRADA, SELENOM, CA12, CCT8, PHF5A, UBE2Q2, HTT, SPCS2, ZBED6, ZC3H13, SCAMP4, ATG13, ZRANB2, PCM1, SELENOH, TAPBP, PABPN1, CD55, APPL1, ETFDH, HEYL, HSPB8, ULK1, AP2B1, ABL2, GET4, BCLAF1, NSD1, THRAP3, SRSF5, PHF14, NSFL1C, SNU13, MYO9A, CCL2, PPP1R15A, TPT1, UBXN2B, TUBB3, TMEM14C, CKLF, LOC102724594, FUCA2, CSNK1E, ST13, BLTP2, ERG, DAB2IP, SLC30A7, EIF5AL1, TLCD2, TRIOBP, HNRNPR, SNRPB, ZC3H11A, GOLIM4, GGA1, RGS5, DDX46, DGUOK, PLP2, TRIM22, RGS3, APOE, ZC3H8, UXT, SNRPB2, PLK2, P3H1, TLE5, KCNK3, SEMA4C, NEK7, RBM17, COLEC12, WFDC1, FUBP1, PRDM6, ATP5MJ, RAD23B, ACTN1, DYNC1I2, IGFBP4, PDLIM5, H4C3, DNAJC7, STK3, PLEKHA5, ERP29, KYNU, RPS29, MRPS31, LYRM7, AEBP1, KANK1, FKBP14, CHCHD2, RRBP1, SFTPC, NUDT21, IFI27L2, TUBB, CDKN1B, TCEA1, TFRC, KIAA1191, RHOB, MBD2, GNPTG, ARL5B, NDUFB8, GLT8D2, RNF5, GPC1, TAF15, EDIL3, NFATC4, ATP2A2, TIMP1, FAM162A, WIPI1, HADHA, FAM174A, HTRA3, KLF13, SF3B2, ZNF703, PFN2, SMIM14, VDAC1, SLC6A6, HMBOX1, ALG9, CTNND1, SPINT2, BAG1, PRDM1, NFIC, VDAC2, FAM168B, SAMD11, SGPP1, FNDC1, CNPPD1, SNX7, TINAGL1, TMED4, HES1, SLC71A1, PIGT, HTATSF1, MICOS10, COL4A1, STIP1, HSPA1A, PLAGL1, SERF2, PRXL2A, ADH5, IFT57, TSC22D1, SUGP2, MARVELD1, ENO1, SLC9D1, RPL23, EIF1AX, UBL5, SMIM26, UBE3B, GNB2, YIF1A, NNMT, PAG1, TAX1BP3, SEM1, CRYAB, LGALS3, FAM13A, PDCL, TM9SF2, LBR, GPAA1, GPC3, OSGEP, UQCR10, TUBA1A, REEP5, CACNA1A, EGLN1, ZNF385D, PURB, C3, ERCC1, CYLD, ZC2HC1A, TUBB6, CEBPZOS, STUB1, PPP1R12B, ECE1, ABHD4, PPFIBP1, ERCC4, CBX6, RAB2A, SRSF10, RAD1, RPL36AL, SELENOP, TNFRSF10B, CLMP, OLFML3, ELMOD1, JTB, SPTSSA, SOCS3, FAU, SREK1, GPX8, MAGOHB, PTGDS, RSL1D1, SERINC1, LIAT1, OTUD7B, SLC39A13, RFC1, CPSF7, CUL3, ANKIB1, BPTF, SERP1, SULF1, GLIS2, POTEE, NPHP3, PSMB10, TENT5A, FBXO9, SLC39A9, DLG5, TRNAU1AP, RPL24, RAB14, BLOC1S6, HSPA9, RBM4, PREPL, GDF10, SYT11, SCAMP2, COX5B, EMP1, ADAMTS4, ATP1B3, KREMEN1, CBX3, EIF4H, FCF1, H3-5, SKA2, HSCB, ARPC2, ITPKB, NPTN, WIPF1, CNBP, TMEM106C, TMEM126B, TPST1, CCNG1, LIN7C, SMARCD1, PMVK, ZMYM6, RBM26, YPEL5, CNRIP1, ELK3, TNFSF13, OR4D9, USP36, EFHD2, FIBP, ZBTB35, CES1, DIAPH1, SNX5, TAF1D, BIRC3, FOXN3, MARCKSL1, TXNDC12, WNK1, ZEB2, PEX19, UBE2R2, CNIH1, ZNF829, ZNF704, COX6B1, DKK3, GAN, EGR2, N4BP2L2, PDE4A, MBTPS1, DBNDD2, TRMT112, SRD5A3, CCDC142, GNAI3, AP2M1, GFRA1, CCDC82, PEA15, PNPLA2, HYOU1, GSTO1, APOD, TERF2, KLC1, TSPAN10, PTP4A2, NDUFAF3, MCTS1, TUT4, CDH6, CCDC40, CAND1, PIK3CA, UGCG, MYLIP, RBPMS, CMPK1, LARP4, ARHGAP17, RNF7, DNAJC10, C9orf78, PSMD11, RPL39, SPOP, THUMPD1, ATP5F1E, LGALS1, ALG5, ATRAID, SDHB, USP53, SMDT1, ITGA2, TBC1D22A, RPS7, C6orf62, NOVA2, ARF3, LYRM9, SOAT1, PREX2, MYL9, TMEM258, TSC22D2, THY1, HNRNPC, CNDP2, TCAF1, FUS, PDAP1, CDC42EP3, EXOSC6, SOS1, POGK, SAR1A, TKT, EZH1, ZYG11B, TCEAL8, DST, PRKAR1A, KMT2E, ARL5A, IER5, ETHE1, SESTD1, MGST3, FILIP1L, KLHDC2, TNFAIP3, PLAAT3, ALCAM, GRINA, NXF1, CYB561, CDC42BPA, HPCAL1, LRPAP1, ETFRF1, EIF3M, CASC3, RELA, CD34, MLLT1, UNC5B, PEG3, SQLE, APOL2, ZFYVE16, MAP3K8, SELENOT, NDUFS4, FADS3, NENF, GAA, EPN1, PKM, NUCB2, HSPG2, PRPF38A, SCARA5, MMP11, FHL1, TUBB4B, TMEM127, CAPZA1, CWF19L1, NID2, TNS1, HAT1, CREBZF, VCAN, SUMO3, KLHDC3, STARD9, PDE7A, PCBP1, PPP1R2, TRAM1, APH1A, COA1, ZFC3H1, CASP6, UQCRC2, PLCE1, SPRY2, HGSNAT, NTM, PCNP, NME3, NUCB1, BRD10, CLSPN, RACK1, SDHC, DAZAP2, DNAJB1, BRI3BP, RPS16, MAN2B1, STEAP2, FKBP1A, TMEM47, GMCL1, ISG20L2, UBXN4, FOXO3, CTSK, ATXN1, SUB1, ZC3H15, S100A11, CNN1, EFEMP1, DUSP3, TCP1, MIA3, UBC, PTDSS1, SYPL1, PSPC1, ICAM1, POLR2M, F8A3, ADNP, CEBPD, SCN1B, ADAM9, AK1, DDX3Y, INTS6, TCTN1, PHLDB3, CAMLG, POGZ, SNX13, ENG, MRPL34, RHOC, ANO6, DDX47, SLC35E2B, PBX1, ESAM, VASP, IDH2, PI4KB, IREB2, BCL2, TYMP, PSMD3, SRSF6, IFT22, SP2, TBC1D20, DBI, PTP4A1, PLSCR3, PITPNB, MAPRE1, ARL6IP4, TRAPPC5, GATAD1, SAP18, HACL1, STK25, TM9SF1, PSME1, EMILIN1, KMT5C, MYL12B, PTMA, PCOLCE, EIF4G2, AFTPH, LUC7L3, ASAH1, TIPARP, RPS12, SPRED1, MRPS6, CFHR1, PPCS, ITGAV, LIMS1, MCL1, EEIG1, NPR3, MAGED2, C8orf33, FBXO17, NID1, MCM3AP, IFITM3, PPP2R2A, RBBP5, MXRA5, DCBLD2, SRSF4, SNED1, NAAA, PMP22, POLR2E, LDOC1, BCL3, CWC15, VCAM1, CCDC12, NDUFS1, DUOX1, PLIN2, TAP2, CORO1B, SLC30A9, NEGR1, AMOTL1, TBX5, RPL41, CNPY2, COX14, COQ10B, GYPC, RPL31, AKT2, VAMP2, MAP3K14, CAVIN1, DFFA, GAK, SLAIN2, ZNF668, MCAM, NKAPD1, WDPCP, NOLC1, ZNF114, ZNF503, CTSF, CALCOCO2, RBSN, PLPP1, RBBP6, TNRC6C, RBBP7, PTPRK, NAMPT, RPN1, INTU, RNF13, RUNX1, COX7C, PSMD7, PITPNA, SLC12A4, VEGFA, IL32, EZR, BPNT2, TP53INP2, TYW5, ATP9A, CNTN2, KIFC3, MYLK, LRP1, AGPS, VKORC1, PLAT, SLF1, CEPT1, ECHDC2, RNF216, SLC37A4, SGCE, LTBP1, NDUFB1, TYK2, ALDOA, TNFRSF1B, CPED1, DGCR2, TGFBI, MPG, NOAZFP, CTTN, PRAF2, ADCY5, MAD2L2, CLNS1A, DCTD, NSD3, TMEM87B, METTL9, LAMTOR5, SLC35E3, MGP, FRA10AC1, PARP9, PICALM, ELOVL1, CLSTN3, ARHGEF17, HAX1, ZNF302, RHEB, KAZN, GUCY1A2, SERPINE1, PAN3, CHMP5, TCEAL9, RAB1B, LYZ, STOM, SERPINH1, GAS1, FMO3, TLN1, ATP1A1, AKAP12, NNT, HSPB6, NWD1, RNH1, SDHD, GHITM, NKTR, RBM10, PRPF8, SF1, CHN2, PEDS1, LSM14A, ADIRF, CAPN2, RPL32, CLNK, NAPG, NFU1, RIN2, CDKN1C, RARS1, SEC13, SVEP1, UBE2B, LITAF, GADD45A, ALKBH5, FAM107B, DLC1, FAM228B, PTK2, SYTL2, BAG3, PDLIM3, DPP9, HUWE1, C5orf15, UBB, FAM114A1, STAT1, SLC25A24, YES1, MKRN3, DYNLT1, ANGPT2, OAZ2, JAK3, WTIP, UBE2S, METAP2, NECAP1, MRAS, UBLCP1, BRD4, SUMF2, BMI1, IRS2, TMF1, CD9, MMP14, CAP1, ARHGEF7, RNF14, HPS4, LIMCH1, CEP350, ANKRD10, ORMDL2, KLHL20, TNFSF12, CXCL14, DROSHA, SSPN, ADD3, SLAMF6, RNF24, MCUR1, TPM3, FAM3C, KCTD12, NFKBIZ, TMEM181, SYNRG, NBPF1, BMP5, MKLN1, PLTP, USP1, CES2, PRPF31, SCAF11, LPP, NANS, METTL2A, GATAD2A, TMEM17, PSMD12, PKN1, NFIB, RENBP, PLN, PLEKHA3, DNAJC2, TFG, C11orf24, MPC2, ABCC9, HECTD2, GAPDH, APC, MAOB, COPS5, SYNPO2, NDNF, TRIM4, BEX3, U2SURP, CCDC88B, PSMD5, PEBP1, HNRNPAB, ERC1, MGLL, GABARAP, HNRNPK, FHL2, USP33, TMEM214, FBLN1, FADS1, RPL36, SLTM, CREG1, DLG1, RNPC3, MRPL55, PER1, SNRPG, SMIM3, FARP2, PLIN3, CD151, SMARCA4, RPS2, VPS4A, TMEM179B, EAPP, PKN2, NUMA1, MYO1B, VASN, UBE2A, CNIH4, SAT1, TNRC6B, CUTA, MRPL3, CREB3L2, MICAL3, NDFIP1, PSAP, CXCR4, VGLL4, RPL30, HNRNPUL1, SLC44A2, PDIA3, PROSER3, ARG2, RBM27, ICA1L, SCP2, RPLP1, IFNAR2, SUOX, PSME3IP1, COL3A1, CRIM1, NUP93, RTRAF, TALDO1, MFSD1, ALDH7A1, JKAMP, CBLB, ZFP36, RNF167, ADH1B, CTHRC1, H3-3B, DUS1L, EIF3D, RPS19, CBX5, PYURF, TMED7, ATP6V0E1, ZC3HAV1, ADAMTS1, ITPR1, SLCO3A1, KXD1, NIPA2, ROCK2, AXL, TPD52L2, RERG, PPP4R3B, TGFB1I1, OLFML1, HMCN1, TSC2, C16orf89, PTGFRN, NHP2, ATP6V0B, PDGFRB, KLHL21, IQGAP1, CADM1, AKAP9, SLC25A26, PPID, KLHDC7A, CCAR1, PTRH1, F8A1, SLC66A3, CLIC4, MRPL45, JUN, RBM3, ARHGAP28, EMC7, PARM1, PPIG, CLMN, MGAT1, OTUB1, ITIH5, SSR2, NUP88, COX20, LEPROTL1, ATM, ITGB5, ANGPT1, LGALS8, KANSL3, ZSWIM8, CCT6A, EHMT2, XRCC6, PDZD11, CALU, SPON2, FBLN5, MIGA1, UBXN1, FRMD4B, POLR2L, UBE2M, TSPAN8, ITGB2, TMEM45A, RGS2, UBIAD1, MRPS10, RPS21, AMOTL2, ATAD1, SLC35B2, B2M, CXCL2, SPNS1, TMEM80, COG1, TMED2, N4BP1, CDC42SE1, APBB2, USP5, EWSR1, LSAMP, NOP58, PLAC9, CFAP251, H2AJ, UNC119, SMYD2, FRZB, RIPOR1, AKR7A2, RPS24, SLC12A7, S100A10, LRRC8A, SNX2, PHACTR2, IMPDH2, KDM5A, SOCS5, NDUFB7, ADAMTS12, TLE1, CELF2, CLCC1, CERCAM, ANKFY1, TNS3, SUMO1, GABARAPL1, UBE3A, ITSN1, HECA, MMS22L, NOL7, NGDN, RHOJ, ANKRD62, SPTLC2, GSPT1, TCF21, UNK, MTA1, COL18A1, RBBP4, TMCO1, NFKBIB, AP1M1, LBH, CDIPT, CERS6, ITGBL1, PRELID2, ERP44, LAMP2, SFRP2, CAPRIN1, TIMMDC1, MANF, FAM135A, ZNF106, STAG2, PSMC6, PTGS2, RGCC, PROS1, CRTAP, IQSEC1, RCN2, ADAMTSL3, ANKRD40, SNX12, PDP1, MED4, BTN3A1, DPYSL2, LAMTOR1, KIAA0232, RPL37, ANKRD44, G3BP2, WRNIP1, MTPN, MBNL2, TGFBR1, SLC25A37, ASAP2, AGPAT1, GTF2H5, SORBS2, ALOX5AP, TOMM22, SRP68, NFKB1, HNRNPA0, CACNA2D1, GPM6B, PGRMC1, PINK1, RPS27A, NBL1, TFPI, MAP1A, ENAH, TIMP3, U2AF1, SH3D19, ANKRD16, ATXN10, IFI16, SLC25A3, PDGFA, SPATS2L, PSMD8, NR4A3, ZDHHC9, PHLDA3, ANKLE2, BIN3, OSTC, IGFBP3, VOPP1, PSMA7, SHC1, ZNRD2, NME6, CTBP2, RPL5, S1PR3, MAGEH1, IL1B, KLF4, AKAP11, SRSF3, NCBP3, DACT1, SH3BP4, NUBPL, RAB5A, BTNL9, ZFAND5, ARHGAP15, RANBP1, SPAG7, CNN3, EMC10, PPIA, H6PD, DENND4B, PHF12, RPSA, EFHC1, RPL7L1, HDLBP, TWF1, GTF2H2C, FOXP1, PRCP, RING1, ARHGAP23, ACIN1, SH3BP5, DNPH1, SRSF2, P4HA2, RIOK3, PQBP1, ZNFX1, NDUFS6, SH3KBP1, SLC43A3, NR4A1, HNRNPDL, P4HB, SRPX, HSD17B12, PKD1, GIT2, PLOD2, S100A13, AOC3, EIF3C, APP, MCMBP, JAG1, NOC2L, SORL1, TRA2B, FRY, KIAA0930, SDCCAG8, GPR153, DDHD1, NDUFV2, WDR19, AKR1A1, LGR4, ROBO2, ZNF76, PRNP, C2orf68, RNF185, MPHOSPH8, MFAP2, PTPN18, NFE2L1, CETN2, WSB1, AKAP17A, KCTD10, KPNA6, NDUFAB1, SERPINA3, NPLOC4, S1PR2, TSPYL2, COXFA4L2, PGAM1, FGF13, RCC2, HSPD1, RNF146, LONP2, PIGN, KBTBD7, MXD1, AZIN1, ECHS1, TBC1D9B, FAM89B, SBNO1, NUDCD3, SBDS, FNDC3A, RAPGEF6, RPS17, GNG2, SMARCA1, RPL11, COX8A, FBXL18, ST7L, BOC, HDAC1, GET3, BORCS7, ZNF436, BMS1, RPS18, NIBAN2, TAOK3, FDPS, KTN1, CFH, POLR2H, DYNLL2, BDH2, TMEM219, EDF1, ARL4C, RAP1A, MINDY2, CLIC1, ARL2, DTX3, NME2, TIMP2, KCTD20, PDE4DIP, RNPS1, LDHA, GID8, SYDE1, ITPRIPL2, NDUFB10, ITPRID2, CD81, NR4A2, FSTL1, AQR, ZNF394, PEF1, PPP1CA, OAT, FAT1, CDC42EP5, UBE2H, COX5A, CTSL, UQCC2, METTL5, BAP1, ATP5ME, MYG1, ACKR3, SETD3, BCAP31, DCTN5, SETBP1, ERCC5, RPS3, KDM5C, CCNK, GPR155, RBMX, IRF9, SERPINB1, WNT5A, LYRM2, C15orf40, ILF2, NRDE2, GABARAPL2, PTPN2, NCK2, SMCHD1, PPIB, FLOT1, RHBDD2, COMMD6, CMTM6, ZFP36L2, VPS37B, COX6A1, PLAU, COPB1, XPC, XRN1, TBX4, YME1L1, ZFYVE21, LDHB, DNAJB11, EVA1B, RPL35A, CEP76, NUP98, MACROH2A1, CDK2AP1, SOS2, ILK, BRD3, MECP2, IFNGR1, ILF3, COX16, RSRC1, RFTN1, COXFA4, OPA3, EMP3, WLS, MYO1D, TMC7, HGF, ADAMTS2, MLLT6, AIG1, PFKM, DNAJC3, SNRPN, IL6, TRAPPC2L, ATRX, SPTAN1, CEBPB, CTDSP1, ARL8B, ZNF793, KATNBL1, CZIB, VPS35, BMERB1, GLIPR2, POMP, CBX4, OSTM1, ZNF706, STRN4, PYCR3, GRN, WDR82, TTC28, CYB5B, FKBP2, KLHL18, KARS1, DPP8, ARID1B, DOP1B, COPS7A, SLC16A7, YAP1, SLC39A14, HOXB3, ATXN3, BSG, CHD1, ATP5MC2, CCL21, PSMD10, GNAI1, CCDC137, OBSL1, PDCD6, DHRS3, TUBA1B, PYCR2, COL27A1, AVIL, MRPL35, POLK, SOX13, ABHD17A, SUN1, HEMK1, MNT, ANAPC5, NUDC, SBF2, RMDN3, AOPEP, INO80, KMT2C, RFC5, ITGA7, CCDC59, THOC5, VIM, PLXDC1, POLR2C, CNOT1, UGGT1, IRF1, WBP1L, CYSLTR1, ATF3, RAB13, TWSG1, FXYD5, RPS4Y1, WASL, ATP13A1, TCF25, CHURC1, RAB21, IFIT3, WASHC4, NDUFA3, UBE2W, NUCLEOLIN, SLC25A6, HSPE1, PALS1, MAN2A2, LAMP1, TSPAN3, EML6, CD276, SEC23A, GSN, TUBGCP2, PDLIM2, AZI2, LLGL2, UTP23, ACOT11, CRY1, TBL1X, DNAJC8, STMN1, ACTG2, CLDN15, TMEM263, ACADVL, ANKRD11, OGA, EIF2S3, ZNF428, ZNF350, ZNHIT3, FTO, PNRC2, F2R, ARFIP1, HSD17B11, PET100, PRSS23, BCL7C, PPP5C, PRDX6, SCFD1, RNASEH2C, TAMALIN, CAPZB, CELF1, RNASET2, CIRBP, COL6A1, TSPAN14, TXNL4A, NFATC1, ARRDC4, FOS, PRICKLE1, NOSIP, CALM1, AHCYL1, CD248, LHFPL6, POLR2I, FAM177A1, RTCB, ZNF638, PRDX5, KDELR1, USP7, ADGRA2, BMPR2, SEC24D, CASK, HSPA4L, MPRIP, EXT1, PABPC4, SMARCAD1, PBX3, IFITM2, CALCOCO1, MYL6B, AAK1, ATP5PD, CUEDC2, FKBP3, SIRT1, CTDSPL, CCPG1, BTG2, APLP2, EDEM3, EHD2, TRAK1, SPRY4, SRPK2, MED13, BBX, MYADM, TLE3, RCSD1, DMAC2L, RER1, MAT2B, PLD3, YTHDF2, NIPAL2, ANKRD37, RHOBTB3, MFHAS1, CPT1A, MYO1C, TXNDC5, DUSP1, IER2, SCARB2, SMG1, PPP2R5C, CRAMP1, ELOB, MRPS7, BCAM, LTAP1, C19orf47, GNB4, CTDSPL2, PTPN11, SNAP29, UBE2V1, SH3BGRL3, DNAJB6, JMJD1C, FAM32A, TPPP3, TAGLN2, FNDC3B, HIKESHI, DSE, MAPK8, C7, COX17, NF1, NEDD9, PHF3, PPP3CA, DPY19L1, TPM2, RFX2, INAFM1, LHFPL2, GLUD1, PTP4A3, RAF1, TBC1D5, PEAK1, CAV1, AUTS2, MGAT4B, TECR, TERF2IP, CLOCK, RAB29, MZT2A, HERC1, A2M, PDLIM7, SLF2, PPIAL4E, CHMP2A, BBS1, ANTXR2, CRKL, TMSB4X, MDFIC, PSMB3, CTSA, RAB1A, SEC22B, CYSTM1, PCSK5, DNAJB2, MYL6, GGT5, EHBP1, BMP4, CARD19, SLC2A3, TTC5, KLF6, RASSF1, NFE2L2, CD40, NEMF, RGS16, EMSY, SDC4, IYD, NUP43, SLC25A12, MDH1, ATP6V1F, YIPF4, ECI1, MAST4, CPEB4, RAI14, ELAVL4, ZC3H14, PPP4C, BGN, UIMC1, BNC2, FKBP7, PIP4K2B, VDR, CHCHD10, VPS26B, COL6A3, RNF187, RUFY1, GOLM1, KCTD18, ZMYM2, EIF1B, ITM2B, TOMM5, TLR7, EGFL6, MIEF2, COG7, SMAD5, INPP5A, ZEB1, DGKZ, TRIM38, ZBTB44, PRKCI, LMAN2, UBE2J1, SLIT3, PLAAT4, STX16, CAMK2D, RUSF1, PLEKHB2, SPART, RALBP1, PTCH1, ACOX1, FBXL17, ERRFI1, PLEKHA2, SEC62, GSK3B, PRKAA1, RPS13, RPL36A, MYC, TOMM20, DNAJA1, UBE2F, KLHL23, GTF2H2, FBXW5, CMIP, NBDY, FOSB, SLK, RPS4X, FKBP10, TACC2, ATP2B4, RNF115, RAD23A, MIDN, RNASE4, SSRP1, SULF2, LAMB2, NLRP12, HERPUD2, CCL28, SMG9, REV3L, NFAT5, NCBP2, NUP85, SORT1, FXYD1, MT2A, SELENOF, PPM1A, PRMT1, SNRNP200, TTC17, PML, ANXA5, HNRNPD, EIF3J, ARID4B, SESN3, RNPEP, HSP90B1, PAFAH1B1, NUAK1, TBL2, SMURF2, PIGP, THOC7, ADAMTS7, TRIM16, ZFR, STK17B, PCGF5, TMED5, DDX24, FBXO32, YY1, IK, WBP2, STX5, SERPINB6, TMX1, SS18, TPP1, CIAO2B, LIMA1, CTNNA1, AMZ2, RPLP2, C1D, NDUFB9, PPM1G, ACOT9, KCMF1, KDM3B, LYLDT1, PSIP1, INHBA, ANXA11, CASP7, HSP90AB1, RSRP1, ACTN4, ATP6V1B2, ANKRD17, LMO7, RPS6KA5, PIP5K1C, RNF4, MAGED1, CCN2, SDHA, COX7B, STMN3, TRIM44, GNPAT, ATP2B1, TES, MFGE8, PSMD13, SLC38A10, TMEM134, PLXNC1, PTPRG, RCAN1, OSBPL8, ARL6IP1, HSPA6, CYP1B1, ZSCAN18, RND3, ARHGDIB, LSM3, SGK1, PDPR, SEC11A, STRAP, LPCAT2, MAN1C1, GLRX, ZDHHC7, SSBP2, MAP3K7, SOX4, FOSL2, RNF157, ZFP36L1, PDGFRA, DPT, NR2F2, GFPT2, CACNB4, EIF5B, MAP2K7, IAH1, NSUN5, ZDHHC5, SS18L2, ETF1, UACA, NXT1, LRRFIP1, WDR26, METTL2B, RRAS, DR1, TMEM208, MDH2, ADNP2, ZNF285, GLT8D1, WDR1, UVRAG, AP3B1, CBY1, CREBBP, RBPJ, CNOT2, DIS3, SYNE1, ADM, CHMP1B, ZNF33B, RHBDF1, DAAM2, SCGB3A1, POLR1C, ACAA2, SNAP23, NDUFS3, GDI1, EDNRB, MLXIP, YIF1B, BAZ2B, COL1A1, IGF1, CANX, RSRC2, ATP5F1D, COL14A1, VAMP5, TIPE3, USP54, IDE, PSMG4, SLC5A3, POLR2K, TMA7, RPS14, C1orf21, STK35, TAX1BP1, VRK3, POLR1E, RAB8B, RYK, CIB1, CST3, PARP14, ZNF91, CX3CL1, NCOA4, PPP6C, TNXB, CKAP4, HMGN2, UBQLN2, CCT2, SLC38A2, CAMK2N1, ATP6V1E1, IER3, SRGN, CDIP1, IRS1, DDX5, SNAI2, PDXDC1, DYNC1H1, BAG6, MRPL18, CAMK1D, TCFL5, BCAR1, NDUFA9, EPB41L2, EID1, SLIRP, VEZF1, ATF5, MSL1, QRICH1, ELOVL5, AIDA, TMEM106A, TRIP6, IFITM1, PPP4R3A, HTRA1, COMMD1, SLC17A5, NEDD8, C11orf96, CAMTA1, ICMT, LPL, CENPC, G0S2, KGD4, PHPT1, ELF2, ODF2L, GOLT1B, MITF, PTEN, C1GALT1C1, FBXO38, PRMT2, TIMM8B, MORC4, ZBED3, CREBRF, FMO1, SEC61G, CHN1, CAVIN2, ATP11C, UBP1, IKBIP, EPAS1, ARHGDIA, METTL22, WTAP, CALR, ARPC1B, UROD, GTPBP4, PPP6R3, GLO1, RPS20, TIE1, RUFY3, KIAA1217, RIPOR3, CTSC, IPO5, RPS23, RAB18, BCL2L1, ABCA1, COX4I1, ARHGAP1, CXCL12, ZBTB38, TTLL7, ARNT2, GGT6, NDUFB2, MARCKS, RAB7A, MRPS16, RPL13A, HK1, RPL18A, GJC1, MT1M, DUSP7, XIAP, GPS1, SP100, R3HCC1, RPL15, ANKRD50, NFATC2IP, NPEPPS, SMIM10, AURKAIP1, VIRMA, FNTA, USP34, XAF1, COL12A1, SVIL, DYNLRB1, TRIM56, RB1CC1, EPHX1, SLC35B1, UTRN, GLRX3, CFDP1, PELO, SNX3, SQSTM1, ANKH, SRF, PRPF40A, VTI1B, PKD2, SETD7, DEPDC4, TCEAL4, RPL19, PAK2, GSTK1, TARDBP, WWTR1, ANP32B, UBA52, SMIM7, KIAA0040, KIF13A, THBS1, TUBA1C, EPC1, TCEAL1, DUSP6, TFDP2, EPHA3, TGFBR2, RPS8, CHI3L1, NFASC, SFXN3, NIPBL, DYNC1LI2, LMCD1, RBM25, NFIL3, STAT3, RGS1, MSH6, RPL6, SKP1, ZNF677, PHF10, SLC39A1, PDHA1, PPP2R5E, TMEM176B, CHPT1, HNRNPU, DSTN, MYCBP2, SAMD4B, GSTM3, EIF6, NUTF2, TMEM33, CD46, CPSF1, SMARCA5, HNRNPH3, PRKCB, CDK13, MAU2, APOLD1, TUSC1, ATF6, SDC3, MPV17, MAN2B2, HEXIM1, UFC1, VAT1, GUCD1, PSMA6, JUND, COPZ1, IGFBP7, IFI27, VWA1, SKIC3, ITGB1, YRDC, STX7, LTBR, ATP5MF, ARID5B, FAM20C, POLR2J, PHB2, TRIR, PPIC, MATN2, RPL17, ARHGEF12, UGP2, MED24, CARD8, SMYD4, APEX1, COX7A2, USP8, SRRM1, GABBR1, NEK6, RPL22, ATXN2, CD52, POSTN, KHDC4, KLHL5, CCL19, PRRX1, MICOS13, AP2S1, ARHGAP5, PRELP, TNC, CLK1, EIF4A3, COL5A1, TUBB2A, LRCH3, NPC2, MVB12A, GBP4, ARPC3, NECAP2, RPS26
Column: jciinsight-10-182228-s176.xlsx-Sup_Fig_7A-Unnamed_0

Paper: PMC11721295
